Paper: PMC4610887
Gene lists read by software from the paper's tables and supplementary files (Rummagene). Names were converted to human gene symbols, whatever the organism studied; row order is not kept.

Column: ott-8-2949.nxml--Kinase_targets
Caption: also inhibits onco-genic RTKs, such as RET, KIT, and wt and V600E mutated BRAF (**Table 2**)  Biochemical activities of regorafenib in in vitro kinase assaysVEGFR1TIE2PDGFR-βFGFR1KITRETRAF-1B-RAFB-RAFV600E
Genes (5): TEK FLT1 RET FGFR1 KIT
